Paper: PMC7010021
Gene lists read by software from the paper's tables and supplementary files (Rummagene). Names were converted to human gene symbols, whatever the organism studied; row order is not kept.

Column: LSA-2019-00576_TableS2.xlsx-Supplmental_Table_2-Table_S2_Gene_list_whose_expression_level_is_reduced_in_PERK-deficient_HEK293_cells_under_OXPHOS_condition
Genes (547): AAMDC, ABRACL, ACOT9, ACTA2, ADA, ADAP1, AK1, ALKBH6, ALYREF, ANAPC11, ANKRD1, ANTKMT, AP2S1, APOBEC3C, ARF5, ARFRP1, ARHGDIG, ARL3, ARL4D, ARLN, ARPC1B, ARPC2, ARPC3, AS3MT, ATOX1, ATP5F1D, ATP5F1E, ATP5ME, ATP5MK, ATP5PD, ATP6V0E1, AURKAIP1, AVPI1, BAMBI, BASP1, BAX, BCAM, BCAS4, BCL2L2-PABPN1, BCL7C, BEX3, BGLAP, BLOC1S1, BLOC1S2, BLVRA, BORCS7, BRICD5, BST2, BTF3, BTG2, C12orf57, C19orf25, C19orf33, C19orf81, C9orf78, CALY, CAMK2N1, CAPN12, CARD19, CAV1, CAVIN1, CCDC106, CCDC112, CCDC167, CCDC34, CCDC85B, CCM2, CD151, CD59, CD63, CD9, CDC26, CDK5, CDKN1A, CEMP1, CENPM, CENPW, CERCAM, CHCHD1, CHCHD2, CHCHD5, CHLSN, CHMP2A, CHMP4A, CISD3, CITED4, CLU, CMC2, CNFN, CNIH2, COA3, COA5, COL5A1, COMMD1, COMMD4, COMMD5, COMMD6, COPS9, COQ4, COX14, COX16, COX17, COX4I1, COX5B, COX6B1, COX6C, COX7A2, COX7B, COX7C, CRIP2, CRYL1, CST3, CTXN1, CUEDC2, CUTA, CUTC, CYBA, CYSRT1, DBI, DBNL, DDB2, DGCR6, DGUOK, DMAC1, DNAJC17, DNLZ, DNPH1, DPCD, DPF1, DPM1, DPM2, DPM3, DPY30, DPYSL2, DRAP1, DYNC2I2, DYNLL1, DYNLT2B, EBPL, EFNA5, EGFL7, EIF3K, EIF5B, ELOB, EMP3, ENDOV, ENOSF1, ETFB, EVA1B, FAABTP, FAAP24, FAHD1, FAM133B, FAM174A, FAM174C, FAM24B, FAM32A, FASTKD3, FAU, FBXL15, FBXO4, FCGRT, FDXR, FIS1, FMC1-LUC7L2, FN1, FRG1, FSCN1, FUNDC1, FUOM, GADD45GIP1, GALK1, GGCT, GINS2, GIPC1, GLIPR2, GNAI1, GNAI2, GNG10, GNG11, GP1BB, GSTA4, GSTK1, GSTO1, GSTZ1, H1-2, H2AC6, H2BC12, HAUS4, HAUS8, HCFC1R1, HDDC3, HEBP1, HES4, HES6, HINT1, HINT2, HMGB1, HMGN3, HMOX2, HOXB7, HOXC8, HSD17B1, HSD17B10, HSPB1, HSPE1, ID1, ID3, IER3, IER5L, IFI27L2, IFITM1, IGFBP7, IGFLR1, INAFM1, ISYNA1, ITM2C, JMJD8, JOSD2, JUNB, KLC3, KLHDC9, KRCC1, KRT17, KRT19, KRT8, LAMTOR2, LAMTOR4, LBH, LIMD2, LMF1, LSM4, LSM5, LSM7, LUC7L3, MAPK11, MCRIP2, MDP1, MED10, MED11, MED4, MEIS3, METRN, METRNL, MGMT, MICA, MICOS10, MICOS10-NBL1, MICOS13, MIEN1, MIMS2, MPG, MPHOSPH8, MRPL12, MRPL13, MRPL14, MRPL20, MRPL23, MRPL27, MRPL28, MRPL36, MRPL41, MRPL51, MRPL53, MRPL54, MRPL57, MRPS17, MRPS18A, MRPS24, MRPS34, MRPS6, MT1F, MT1X, MTERF2, MYL12A, MYL12B, MYL6, MZT2A, NAPRT, NAT14, NDUFA11, NDUFA13, NDUFA2, NDUFA7, NDUFA8, NDUFAB1, NDUFAF1, NDUFAF2, NDUFAF8, NDUFB1, NDUFB10, NDUFB2, NDUFB3, NDUFB5, NDUFB7, NDUFB8, NDUFB9, NDUFC2, NDUFS4, NDUFS5, NDUFS6, NDUFV2, NEDD8, NHLH2, NHP2, NICOL1, NME1, NME3, NOPCHAP1, NR2C2AP, NRARP, NRTN, NSMCE1, NT5C, NTAN1, NTHL1, NUDCD2, NUDT1, NUDT22, NUDT8, NXPH4, OCEL1, OCIAD2, OGFR, ORMDL2, OST4, OXLD1, P4HTM, PACSIN3, PAM16, PCDHGC3, PDCD6, PDGFA, PET100, PEX39, PFDN5, PFN1, PHPT1, PIERCE1, PIN1, PIN4, PITX1, PLEKHJ1, PLK2, PLSCR3, PMEPA1, PMM1, PNKD, POLD4, POLR2G, POLR2I, POLR2L, POLR3K, POMP, POP4, PPIA, PPIC, PPIG, PRDX5, PRR13, PRR7, PSMA2, PSMA3, PSMA7, PSMB1, PSMB10, PSMC1, PSMD1, PSME1, PSME2, PSMG2, PSMG3, PTGR1, PTMS, PTRH1, PTTG1, PYM1, QPCT, RAB34, RAB4B, RAB9A, RABAC1, RAC1, RAD51C, RALBP1, RAMP1, RANGRF, RASSF7, RBIS, RDM1, REEP2, RETREG1, RMI2, RNASEH2A, RNASEK, RNF145, ROMO1, RPA3, RPL17, RPL21, RPL23A, RPL26, RPL26L1, RPL31, RPL34, RPL35, RPL36, RPL36A, RPL37, RPL37A, RPL38, RPL41, RPL9, RPLP2, RPS10, RPS13, RPS14, RPS16, RPS19, RPS20, RPS21, RPS23, RPS26, RPS27A, RPS27L, RPS28, RPS5, RWDD1, S100A10, S100A11, S100A13, S100A16, S100A4, SAP18, SAT1, SAT2, SCAND1, SCRN2, SDC2, SDF2, SDHAF4, SDSL, SELENOH, SELENOM, SELENOW, SERF2, SERPINE2, SERTAD1, SFN, SKP1, SLC25A1, SLC39A4, SMIM11, SMIM26, SMIM29, SMIM7, SMS, SNF8, SNRNP25, SNRPB2, SNRPD2, SNX11, SOD1, SOX18, SPRYD4, SRA1, SREK1IP1, SS18L2, STMN3, STUB1, STX10, STYXL1, SUB1, SULT1A1, SUMF1, SURF1, SWI5, SYCE1L, TAF11, TAGLN, TAP1, TAPBP, TAX1BP3, TBCA, TCEA2, TFAP2C, TIMM10, TIMM13, TK1, TLE5, TMA7, TMEM141, TMEM14A, TMEM160, TMEM186, TMEM205, TMEM208, TMEM219, TMEM256, TMEM54, TMEM60, TMEM9B, TMSB10, TMSB15A, TMSB15B, TMSB4X, TOMM5, TOMM7, TOX2, TP53I13, TPM1, TRAPPC2L, TRIAP1, TRIM21, TSC22D1, TSPAN4, TSR3, TST, TTF1, TUBA1A, TXN, TXNDC17, UBA52, UBL5, UPF3A, UQCC3, UQCC5, UQCR11, UQCRQ, URM1, VAMP8, VAX1, VAX2, VCAN, WDR83, YIPF1, YWHAB, ZCRB1, ZDHHC12, ZDHHC24, ZFAND2B, ZFTRAF1, ZMAT2, ZMAT5, ZNF428, ZNF688, ZSCAN18
